Gene lists read by software from the paper's tables and supplementary files (Rummagene). Names were converted to human gene symbols, whatever the organism studied; row order is not kept.

Genes (7): STK3, WWC1, LATS1, YAP1, LATS2, SAV1, MST1
Column: CAS-110-2284-s005.xlsx-Sheet1-Table_S1_Templates_used_for_cloning_genes_that_encode_Hippo_pathway_molecules
Caption: The coding sequences of WWC1/KIBRA, LAT**S1**  Click here for additional data file

Paper: PMC6609799
